Paper: PMC12692716
Source: Rummagene, which extracts columns of genes from supplementary tables. Genes are given as human symbols even where the study used another organism, and not in the table's order.

Column: ijms-26-11288.nxml-Table_1-Unnamed_0
Genes (16): BAHD1, EGFR, HOXC13, HSF4, MED25, MSX2, MYF6, PSMB5, RUVBL2, SMCHD1, SOX11, SQSTM1, ZMYND11, ZNF202, ZNF510, ZNF586
